Paper: PMC11992681
Source: Rummagene, which extracts columns of genes from supplementary tables. Genes are given as human symbols even where the study used another organism, and not in the table's order.

Column: ugaf010.nxml-Table_3-Gene_symbol
Genes (6): BIRC5, CLIC5, MAP4K1, RASGRP1, SLAMF1, SPDEF
